Paper: PMC10659769
Gene lists read by software from the paper's tables and supplementary files (Rummagene). Names were converted to human gene symbols, whatever the organism studied; row order is not kept.

Column: PRP2-11-e01154-s001.xlsx-Supplemental_Table_1-Unnamed_1
Caption: control β‐actin were measured with real‐time qPCR using SYBR Green and gene‐specific primers (Table **S1**)  Table S1. Table S2. Table S3. Table S4. Table S5. Table S6. Table S7. Table S8  Click here for additional data file
Genes (15): UGT1A1, UGT1A10, UGT1A3, UGT1A4, UGT1A5, UGT1A6, UGT1A7, UGT1A8, UGT1A9, UGT2A3, UGT2B10, UGT2B15, UGT2B17, UGT2B4, UGT2B7

Column: PRP2-11-e01154-s001.xlsx-Supplemental_Table_3-Unnamed_0
Genes (22): UGT1A1, UGT1A10, UGT1A3, UGT1A4, UGT1A5, UGT1A6, UGT1A7, UGT1A8, UGT1A9, UGT2A1, UGT2A2, UGT2A3, UGT2B10, UGT2B11, UGT2B15, UGT2B17, UGT2B28, UGT2B4, UGT2B7, UGT3A1, UGT3A2, UGT8

Column: PRP2-11-e01154-s001.xlsx-Supplemental_Table_4-Unnamed_0
Genes (13): UGT1A1, UGT1A3, UGT1A4, UGT1A6, UGT1A8, UGT1A9, UGT2A3, UGT2B10, UGT2B15, UGT2B17, UGT2B4, UGT2B7, UGT3A1

Column: PRP2-11-e01154-s001.xlsx-Supplemental_Table_4-Unnamed_5
Genes (9): UGT1A1, UGT1A10, UGT1A6, UGT1A8, UGT2A3, UGT2B15, UGT2B17, UGT2B7, UGT8

Column: PRP2-11-e01154-s001.xlsx-Supplemental_Table_4-Unnamed_10
Genes (8): UGT1A1, UGT1A6, UGT1A9, UGT2A1, UGT2A3, UGT2B7, UGT3A1, UGT8

Column: PRP2-11-e01154-s001.xlsx-Supplemental_Table_5-Unnamed_0
Genes (21): UGT1A1, UGT1A10, UGT1A3, UGT1A4, UGT1A5, UGT1A6, UGT1A7, UGT1A8, UGT1A9, UGT2A1, UGT2A2, UGT2A3, UGT2B10, UGT2B11, UGT2B15, UGT2B17, UGT2B28, UGT2B4, UGT2B7, UGT3A1, UGT8

Column: PRP2-11-e01154-s001.xlsx-Supplemental_Table_6-Unnamed_0
Genes (15): UGT1A10, UGT1A3, UGT1A4, UGT1A6, UGT1A8, UGT1A9, UGT2A1, UGT2A3, UGT2B10, UGT2B15, UGT2B17, UGT2B4, UGT2B7, UGT3A1, UGT8

Column: PRP2-11-e01154-s001.xlsx-Supplemental_Table_7-Unnamed_0
Genes (10): CYP1A1, CYP1A2, CYP2A6, CYP2B6, CYP2C19, CYP2C8, CYP2C9, CYP2D6, CYP2E1, CYP3A4

Column: PRP2-11-e01154-s001.xlsx-Supplemental_Table_8-Unnamed_0
Genes (45): AHR, AHRR, ARNT, CEBPA, CEBPB, CEBPD, CEBPG, DBP, ESR1, FOXA1, FOXA2, FOXA3, HNF1A, HNF4A, HNF4G, NCOA1, NCOA2, NCOA3, NCOR1, NCOR2, NFE2L2, NR0B1, NR0B2, NR1D2, NR1H2, NR1H3, NR1H4, NR1I2, NR1I3, NR2F1, NR2F2, NR3C1, NR5A2, PGRMC1, PPARA, PPARD, PPARG, RXRA, RXRB, RXRG, THRA, THRB, USF1, VDR, YY1
